Paper: PMC11620108
Source: Rummagene, which extracts columns of genes from supplementary tables. Genes are given as human symbols even where the study used another organism, and not in the table's order.

Column: main.nxml-Table_4-Gene_Name
Genes (8): DSTYK, FKRP, JAG1, POF1B, RPS6KC1, RSAD2, TTN, VPS13A
